Paper: PMC11122607
Gene lists read by software from the paper's tables and supplementary files (Rummagene). Names were converted to human gene symbols, whatever the organism studied; row order is not kept.

Column: ijms-25-05514.nxml-Table_1-Primer_Name
Genes (5): IL10, SOCS3, STAT2, PGK1, STAT1
